Source: Rummagene, which extracts columns of genes from supplementary tables. Genes are given as human symbols even where the study used another organism, and not in the table's order.

Genes (15): ASXL1 CBL DNMT3A EZH2 IDH1 IDH2 JAK2 KRAS NRAS RUNX1 SF3B1 SRSF2 TET2 TP53 U2AF1
Column: 41375_2018_351_MOESM1_ESM.docx-2-Unnamed_0
Caption: MDS shared clinical and mutation data on 359 patients with complex karyotypes collected from **1**  Supplemental Tables and Figures

Paper: PMC6609480
